Paper: PMC4605509
Source: Rummagene, which extracts columns of genes from supplementary tables. Genes are given as human symbols even where the study used another organism, and not in the table's order.

Column: pone.0140515.s001.doc-0-Gene_Symbol
Caption: 60 samples were selected for confirmation. The primers are listed in Table A in **S1 File**  RT-PCR primers (Table A).Enrichment of GO terms in primary response (Top 10) (Table B). Enrichment of GO terms in recall response (Top 10) (Table C). Confirmation of microarray results with real-time PCR (n = 60) (Table D).(DOC)  Click here for additional data file
Genes (18): CD9, EIF2AK2, FOS, GAPDH, GBP2, IFI6, IFIH1, IFITM2, IFNGR1, IL1RN, IRF1, IRF7, ISG20, MX1, MX2, NUP62, RGS1, STAT2

Column: pone.0140515.s001.doc-3-Gene
Genes (17): CD9, EIF2AK2, FOS, GBP2, IFI6, IFIH1, IFITM2, IFNGR1, IL1RN, IRF1, IRF7, ISG20, MX1, MX2, NUP62, RGS1, STAT2
